Gene lists read by software from the paper's tables and supplementary files (Rummagene). Names were converted to human gene symbols, whatever the organism studied; row order is not kept.

Genes (382): TCOF1, LHX1, MID1, CAV2, STK32B, IFRD1, KCNH1, MMP24, DPP9, XPO6, GNG4, NEXN, ODC1, RRP12, COL6A1, MCM10, COL6A2, PUM3, POLR1G, MYBL1, ANKRD52, PUS7, STC2, CARS1, MYC, DOCK5, NEGR1, AJUBA, CGB8, CUZD1, GLIPR1, H2BC13, SLC7A5, CNN1, SPDL1, LIF, NOL6, ADM5, GATAD2A, DND1, BEND3, VARS1, SALL3, PABPC1, GTF2H2, DDA1, SERPINE1, CCNE2, SRRT, LY6G5B, ZNF367, PUS1, NF2, NRP1, H2AC4, KIF1A, USP36, ANKRD33B, ASAP1, AMH, DHX37, MYO9B, CAV1, JAG1, JPH2, FBRSL1, HCFC1, PKMYT1, MICAL2, TRIM58, ZNF488, NRG1, WNT7B, GAL, ATXN2L, PAWR, MYLK2, ANKRD13A, DOT1L, TRMT1, ATP2B4, PRR22, H2AC8, KRT75, EZR, WDR4, FJX1, THBS1, SIN3B, GPATCH4, CARD10, TGFB2, LAMC2, NOP2, PDSS1, ANXA8L1, MYBBP1A, OR2T8, ANKLE1, KLF16, COL5A3, AMIGO2, DDX24, KIRREL3, MAMDC4, PSG5, CATSPERQ, SGK1, KCNMA1, RBM3, KITLG, POLR2A, CASP2, PLEKHG4, SLC2A1, H2AC25, AEN, WNK4, FOXC2, SRM, CDK5R1, SLC5A6, ETS2, FHOD1, CHML, AP1S3, SHROOM1, KRI1, CAPN2, SPOCD1, UHRF1, MLPH, PSMD2, CDH5, CREB3L1, AMTN, L1CAM, FLG, TAGLN, PAGE1, CALB2, NAV3, PTHLH, NOL8, IGF1R, TUFT1, CCDC190, DAPK1, HIC1, TERT, LFNG, KCNN4, GDNF, RFX8, DGKI, KRT80, ZFC3H1, ATAD3B, H2AC12, CDH13, ANXA8, CTAG2, CTPS1, PA2G4, PRKCA, HK2, MSANTD3, CEMIP, CCN4, AGAP6, ZNF598, PPRC1, WDR90, FOSL2, WDR43, CCN2, MYOF, SLC43A3, SRF, ZNF628, TMEM201, ANKS1B, ADCYAP1, JPH1, ADAMTS15, AKAP12, ZYX, RGS4, PTPRF, PLAC8, TNS4, KLF2, KCTD9, FGF5, ENTPD6, SFXN2, MPP4, H2BC6, MGLL, RBM28, KCNQ5, IL18BP, CNTF, MFSD2A, FUS, ITGB3, GADD45B, CLUH, SEMA7A, ANLN, ITGBL1, FLVCR1, TIPIN, NOP58, CCN1, MICAL3, HBEGF, BAIAP2L2, RAB39A, KIFC3, LASP1, MYH9, CGB5, RUSC2, CCIN, TFAP2C, EPB41L4B, DDX11, FANCA, RASAL2, ROS1, KCNJ14, GDF5, ZNF326, XRCC2, DHX34, MOK, POLR1E, CHTF18, HEATR3, MEST, KCNC4, EDN1, WNT5A, PLAUR, FHOD3, IPO4, PABPC1L, LCAT, TRMT61A, JUN, RNF126, RRP15, SLC19A1, FHDC1, FOXD1, AMOTL2, MYPN, H2BC8, KCNN3, FOSL1, NT5DC3, CTNNAL1, ARC, TENM2, SRSF6, UTP20, LOX, NTF3, SIPA1L2, IL11, FLNC, CDC25A, ZNF587B, CLSPN, DDX21, OTUD6B, ZNF699, WNT5B, CCDC80, PNO1, CEP152, HHIP, UTP15, L3HYPDH, PLXNA2, H3C1, MYO19, NPPB, NOM1, BRPF1, F3, PRR12, TNFRSF21, SYNJ2, ANXA3, PRKAG2, AXL, FHL2, GCLM, DOK3, PDCD1LG2, MICA, SLC7A1, S100A2, LIME1, DHRS9, HTR1D, ADAM12, PLD6, CPA4, NALCN, HNRNPD, AATF, PTPN14, POLE, NT5E, HOXA9, CAMTA2, SLC25A19, INHBA, IGHMBP2, COL7A1, PLEC, GREM1, EPHA2, ZFP36L2, RBM14, CAPRIN2, UAP1, SHISA2, MSTO1, HOXA3, ZNF469, BRI3BP, SRRM2, ADAMTS16, CALD1, ARL4C, SPTBN5, MPP3, NOP56, SLC7A2, ARFGAP1, KISS1, MAT2A, DUSP7, SYNC, UCN2, CLCF1, PIEZO1, UFSP1, DNER, ZIC5, DIRAS3, ARID3B, DEGS1, ANPEP, CRACR2A, MET, DCBLD2, GNL3, SRGAP1, HGS, ALPK2, TMEM158, ABL2, KLF7, SMTN, CARD9, TANC2, H2AC16, MAP3K14, ISM1, VGF, ACKR3, ARTN, POLR1A, MYLK, P2RY11, ATP13A1, ARL14
Column: Table_1.csv--gene_id
Caption: based on co-expression was done using and identified 14 different clusters within the DEGs (**Supplementary Table S1**)  Click here for additional data file

Genes (380): FHOD1, PLAUR, EZR, KCNJ14, IPO4, ARL4C, CCN4, MYC, PIEZO1, FGF5, FHDC1, CNTF, ARID3B, MEST, AKAP12, POLR1E, ATAD3B, NOL8, H2AC16, ADAMTS16, ADAM12, TCOF1, KIF1A, CUZD1, PSG5, DPP9, JAG1, MAT2A, NRG1, FUS, OR2T8, MFSD2A, MMP24, LCAT, SLC7A5, SHROOM1, RBM28, ZYX, SRF, JUN, GNL3, MAMDC4, MPP4, NOP2, AEN, SPTBN5, ANXA8, MYLK, LIF, KCNN4, CEMIP, SRRT, GLIPR1, SPDL1, DEGS1, CCN1, TMEM158, XRCC2, EPB41L4B, PKMYT1, CDK5R1, KIFC3, AJUBA, PLEC, ROS1, AXL, GTF2H2, ZNF598, SYNJ2, MOK, L3HYPDH, MYO9B, FLVCR1, ANXA8L1, IL18BP, NT5E, TAGLN, ARTN, SPOCD1, ATP2B4, AATF, COL7A1, RBM3, ANXA3, H2AC4, KCNMA1, ALPK2, NOP58, POLR2A, SIPA1L2, SFXN2, TFAP2C, WDR4, LOX, MYH9, SEMA7A, PRR12, TNS4, TRMT61A, CALD1, FHL2, SLC5A6, RFX8, NALCN, H2AC12, LASP1, POLE, BRPF1, CEP152, DOK3, CDC25A, CARD9, MYLK2, ANKRD13A, ZNF488, H2AC8, CREB3L1, HGS, KRT80, VGF, PTPRF, PDCD1LG2, POLR1A, CLUH, PRKCA, PRR22, PRKAG2, HEATR3, GADD45B, CARD10, UCN2, EDN1, AP1S3, FOXC2, ADM5, DIRAS3, KLF16, ANKRD33B, LAMC2, NPPB, UTP15, RGS4, AMIGO2, DOT1L, ZNF326, AGAP6, ZNF587B, SLC19A1, KITLG, AMTN, TMEM201, RBM14, KIRREL3, TUFT1, DDX24, PPRC1, TERT, MICAL3, CCDC190, IFRD1, INHBA, CTNNAL1, CDH5, NOM1, ATP13A1, MLPH, BEND3, NF2, CLSPN, S100A2, PLXNA2, BAIAP2L2, TENM2, SRRM2, GATAD2A, RAB39A, MYBBP1A, GDF5, CAMTA2, KCNN3, SERPINE1, WNT5B, TNFRSF21, ZNF367, WNT7B, ITGBL1, DHX37, DDX21, SRGAP1, ADCYAP1, CALB2, FLNC, ANLN, ZFP36L2, FOXD1, DUSP7, FLG, NOP56, DAPK1, CPA4, SALL3, DHX34, CAV2, PUS7, UHRF1, CCDC80, HK2, PNO1, SMTN, TIPIN, ETS2, FHOD3, RUSC2, FANCA, NEXN, DGKI, TRIM58, CARS1, ANKRD52, DDX11, SLC43A3, NOL6, ODC1, WDR43, ATXN2L, RRP15, DOCK5, L1CAM, OTUD6B, ANPEP, HHIP, SGK1, CHML, UAP1, UFSP1, MICA, CTAG2, ITGB3, KRT75, LHX1, PUS1, PAGE1, ARL14, SRM, HOXA9, SIN3B, MSTO1, SHISA2, BRI3BP, PLD6, CGB5, LY6G5B, POLR1G, PTPN14, KLF7, JPH1, KCTD9, MICAL2, TRMT1, TANC2, KCNQ5, PLEKHG4, ISM1, MSANTD3, ENTPD6, MYPN, GREM1, RNF126, PABPC1, NAV3, VARS1, FOSL1, XPO6, SLC25A19, SRSF6, KCNC4, DDA1, TGFB2, STK32B, DHRS9, MET, PDSS1, HTR1D, IGF1R, HIC1, SLC2A1, H3C1, ZIC5, MID1, FOSL2, IGHMBP2, CTPS1, GNG4, UTP20, WNK4, ZNF699, DCBLD2, HNRNPD, KRI1, RASAL2, NEGR1, COL6A2, WDR90, FBRSL1, SYNC, F3, GCLM, CLCF1, EPHA2, GPATCH4, MYOF, ZNF469, FJX1, ASAP1, USP36, NRP1, STC2, H2AC25, HCFC1, ANKS1B, CAPN2, MCM10, DNER, MYBL1, WNT5A, CNN1, CCNE2, IL11, CHTF18, COL5A3, CGB8, ADAMTS15, ABL2, LIME1, P2RY11, LFNG, CCN2, COL6A1, CRACR2A, KISS1, PAWR, H2BC13, THBS1, CCIN, CATSPERQ, ZFC3H1, MPP3, PABPC1L, KCNH1, ANKLE1, CASP2, PA2G4, HBEGF, MGLL, PLAC8, GDNF, JPH2, MYO19, KLF2, SLC7A2, NTF3, MAP3K14, NT5DC3, PSMD2, ARC, SLC7A1, ACKR3, CAV1, AMH, DND1, CAPRIN2, PUM3, HOXA3, GAL, CDH13, ZNF628, ARFGAP1, AMOTL2, RRP12, PTHLH
Column: Table_1.csv--gene_name
Caption: based on co-expression was done using and identified 14 different clusters within the DEGs (**Supplementary Table S1**)  Click here for additional data file

Genes (22): HNMT, LRRK1, GSTP1, PPARGC1A, LRRK2, MTHFR, GBA1, ALAD, CACNA1A, MAPT, LINGO1, HMOX1, VDR, PPP2R2B, CACNA1C, SHF, NOS1, SLC1A2, FUS, IL1B, SNCA, HMOX2
Column: fgene-11-00813.nxml--Genes
Caption: (q-value = 0.011, β = 0.503) and CACNA1A (q-value = 0.030, β = 0.702) (**Table 1**)  Effects of STK32B perturbation on ET-implicated genesMTHFRSHFMAPTPPARGC1ASNCAFUSCACNA1CPPP2R2BGSTP1GBACACNA1ALINGO1HNMTLRRK1VDRHMOX1ALADLRRK2NOS1HMOX2IL1BSLC1A2

Paper: PMC7413243
